Paper: PMC11253218
Gene lists read by software from the paper's tables and supplementary files (Rummagene). Names were converted to human gene symbols, whatever the organism studied; row order is not kept.

Column: mmc1.docx-11-Gene
Genes (6): FADS2, DNASE2, PRODH, CPS1, ACSM2A, CPT2

Column: mmc1.docx-22-Proteins
Genes (18): GC, LRG1, APOC3, APOA1, PROS1, FCN3, APOM, GPX3, C3, YAP1, APOH, AZGP1, APOC2, APOL1, SHBG, PON1, CLEC3B, ORM2
